Gene lists read by software from the paper's tables and supplementary files (Rummagene). Names were converted to human gene symbols, whatever the organism studied; row order is not kept.

Genes (189): CSN3, BEST1, CYP4V2, JAG1, TMEM67, CRYBB3, AIPL1, FYCO1, WT1, CRYBA1, BRCA2, PITPNM3, MBTPS2, CDHR1, WDR19, CRB1, PDE6C, USH2A, SNRNP200, CC2D2A, MMP9, LOXHD1, GRM6, MIPEP, PON1, FAM161A, NPHP1, NUB1, PCARE, BBS1, HYCC1, NPHP4, OPA1, PEX2, ADAMTS18, ABCC6, OCA2, MC1R, FGFR2, NINL, PIKFYVE, IQCB1, PDZD7, CASR, MMP1, SALL4, SMOC1, MAPRE2, IMPG1, MTTP, KRT3, COL9A1, ZFYVE26, FLVCR1, RDH12, IMPG2, GGCX, TFAP2A, ELOVL4, RECQL4, LRP6, ENPP1, CDH23, CYP1B1, BBS4, CTNS, CDKN2A, PEX1, ATXN7, MAK, POMT1, LCA5, FGFR3, ERCC6, FBLN5, SDCCAG8, POU3F4, CACNA1F, COL11A1, VCAN, INPP5E, NAT8, HMCN1, BBS9, ZNF513, TDRD7, GRK1, KCNJ13, COL4A3, WFS1, ADAM9, CACNA2D4, CERKL, RIMS1, CX3CR1, TRPM1, XYLT1, EYS, USH1C, ATXN1, CFHR4, PMPCA, ARMS2, OPTN, ABCA3, TSPAN12, FTL, DCDC1, VPS13B, GDF3, KRT16, KRT6A, BFSP1, HPS3, PGBD3, GPR179, COL2A1, CDH3, GKN1, MYO7A, CDH15, CST3, PDE6B, ABCA4, PRPH2, CNGB3, BBS12, NHS, SLC24A1, ACE, RGL4, ALOXE3, VSX1, CTDP1, GCNT2, PCDH15, CRYGD, ALMS1, WHRN, SLC26A1, STRA6, GJA3, BFSP2, CRYBA4, SLC4A11, KCNV2, TEAD1, NR2E3, TGFBI, CEP290, GFER, LRP2, BCOR, PLEKHA1, RAB3GAP2, TOPORS, DMD, RP1, ALPK3, FBN1, GNAT2, OAT, BBS2, TMEM216, RAB3GAP1, TUBGCP6, LRP5, CFH, RPE65, KRT6B, RPGRIP1, GUCA1B, PRKRA, OPN1SW, CFB, ROM1, RGR, EYA1, GLI2, CNGB1, CFHR1, FANCA, SAG, MFRP, WDR36, ALDH3A2, SLC45A1, RP1L1, PITX3
Column: pone.0140684.s004.xlsx-Sheet1-Gene_symbol
Caption: Some of the Raw data can be downloaded at the website http://pan.baidu.com/share/link?shareid=1352816587&uk=2132102424.(XLSX)  Click here for additional data file

Genes (187): USH2A, VPS13B, PRPH2, PDE6B, PRKRA, PIKFYVE, PLEKHA1, RPE65, MYO7A, KCNV2, CFHR4, MMP1, BCOR, CTDP1, ZNF513, PGBD3, ABCA3, WDR36, SLC45A1, EYA1, TEAD1, MFRP, BFSP2, OCA2, TOPORS, VSX1, MIPEP, OAT, SLC4A11, INPP5E, SALL4, POU3F4, SLC26A1, PEX2, WDR19, BRCA2, RPGRIP1, LRP5, KRT3, RGL4, AIPL1, MAPRE2, FYCO1, NAT8, LCA5, PCDH15, FANCA, PDE6C, TDRD7, LRP6, EYS, GDF3, NINL, CERKL, GLI2, CC2D2A, CFB, NUB1, VCAN, GUCA1B, SMOC1, ALPK3, CFH, RIMS1, BBS12, CNGB1, CSN3, BBS9, FBN1, ALMS1, MAK, ENPP1, COL4A3, GRM6, RAB3GAP2, CX3CR1, CACNA1F, XYLT1, SNRNP200, OPTN, STRA6, ATXN1, POMT1, ABCA4, GNAT2, TRPM1, ABCC6, ATXN7, CRYBA4, TSPAN12, GGCX, GKN1, GRK1, NHS, PDZD7, FBLN5, CDH15, TMEM216, ROM1, GFER, KRT6A, ADAM9, CRYBA1, ERCC6, RGR, OPN1SW, WT1, JAG1, WHRN, PCARE, CST3, BFSP1, BBS1, OPA1, ARMS2, ELOVL4, CNGB3, TGFBI, CYP4V2, USH1C, TMEM67, IMPG2, FAM161A, CDKN2A, FGFR3, BBS4, PITX3, NPHP1, CACNA2D4, SLC24A1, BEST1, COL11A1, DMD, GCNT2, ALOXE3, RECQL4, MBTPS2, SDCCAG8, GJA3, RAB3GAP1, KRT6B, CYP1B1, ZFYVE26, CTNS, KRT16, HYCC1, GPR179, IQCB1, CDHR1, CDH23, CRYBB3, SAG, RDH12, COL9A1, CEP290, PEX1, MC1R, WFS1, RP1L1, DCDC1, HPS3, FGFR2, CRB1, ADAMTS18, TFAP2A, ACE, IMPG1, MTTP, CASR, COL2A1, TUBGCP6, CRYGD, FLVCR1, CDH3, CFHR1, MMP9, PMPCA, KCNJ13, ALDH3A2, LOXHD1, BBS2, FTL, LRP2, HMCN1, PON1, PITPNM3, RP1
Column: pone.0140684.s004.xlsx-Sheet1-Mutation_describtion
Caption: Some of the Raw data can be downloaded at the website http://pan.baidu.com/share/link?shareid=1352816587&uk=2132102424.(XLSX)  Click here for additional data file

Genes (73): NPHP1, TMEM67, COL2A1, EYS, ATXN1, EYA1, BFSP1, MMP1, LCA5, PEX2, FANCA, PLEKHA1, CFH, DMD, TOPORS, SLC26A1, VCAN, TRPM1, GGCX, ZNF513, SLC4A11, CDH23, MYO7A, NUB1, COL11A1, NHS, BBS9, ACE, CDKN2A, WT1, CACNA1F, KCNJ13, SMOC1, WFS1, MAPRE2, LOXHD1, CTDP1, ATXN7, IQCB1, USH2A, WHRN, BCOR, CRB1, MAK, CFHR4, USH1C, PDE6B, CNGB1, COL9A1, BBS4, ALOXE3, TFAP2A, BEST1, FGFR3, RAB3GAP1, PRKRA, OPA1, OPTN, POMT1, PITPNM3, TMEM216, OAT, BBS12, CASR, STRA6, PCDH15, RGR, CTNS, AIPL1, CDHR1, FGFR2, CERKL, FAM161A
Column: pone.0140684.s004.xlsx-Sheet1-Unnamed_47
Caption: Some of the Raw data can be downloaded at the website http://pan.baidu.com/share/link?shareid=1352816587&uk=2132102424.(XLSX)  Click here for additional data file

Genes (39): FGFR3, PCDH15, PEX2, AIPL1, TRPM1, MYO7A, TMEM216, CFHR4, COL11A1, CACNA1F, CRB1, ATXN7, STRA6, NPHP1, MAK, OPA1, TFAP2A, FGFR2, CDH23, CERKL, WHRN, CDKN2A, EYA1, OPTN, PRKRA, DMD, MAPRE2, BBS9, ACE, RGR, VCAN, EYS, PDE6B, CTDP1, WT1, BCOR, SLC4A11, POMT1, LOXHD1
Column: pone.0140684.s004.xlsx-Sheet1-Unnamed_52
Caption: Some of the Raw data can be downloaded at the website http://pan.baidu.com/share/link?shareid=1352816587&uk=2132102424.(XLSX)  Click here for additional data file

Genes (21): PEX2, CERKL, DMD, POMT1, TRPM1, COL11A1, CRB1, CDH23, STRA6, BCOR, BBS9, NPHP1, VCAN, WT1, FGFR2, OPA1, MAPRE2, LOXHD1, EYA1, PCDH15, OPTN
Column: pone.0140684.s004.xlsx-Sheet1-Unnamed_57
Caption: Some of the Raw data can be downloaded at the website http://pan.baidu.com/share/link?shareid=1352816587&uk=2132102424.(XLSX)  Click here for additional data file

Genes (303): RPGRIP1L, FOXL2, LCA5, RGS9BP, NR2E3, MBTPS2, SLC33A1, FBN1, CRYGD, ALPK3, CASR, FLVCR1, HPS1, TSPAN12, FGFR2, ALOXE3, NPHP4, TDRD7, PGBD3, BCL10, KRT16, HARS1, MC1R, IMPG2, CDKN2A, NYX, TMEM216, ADAM9, APOA1, OPN1SW, SMOC1, RD3, SIL1, RIMS1, VPS13B, BBS4, BRCA2, CDH3, CACNA2D4, RPGR, CFHR3, TGFBI, PRCD, INVS, VCAN, NF2, ACE, TFAP2A, IQCB1, KRT17, PDZD7, OAT, CFAP418, WDR19, RGS9, NINL, FSCN1, CFHR4, GRM6, PDE6B, ABCA4, WDR36, BFSP2, KRT6B, PHYH, SLC24A1, TGM1, IMPDH1, MFRP, HPS3, RS1, PCARE, LOXHD1, OPTN, CLN3, GUCY2D, PLEKHA1, GGCX, TUBGCP6, KCNV2, OPN1LW, CLRN1, CST3, VLDLR, ELOVL4, CFB, ARID1A, LRP5, MAN2B1, OPN1MW, GPR179, XYLT1, PRKRA, PANK2, RPE65, BBS1, MITF, HSPA5, GJA3, HMCN1, TACSTD2, PRPF8, POU3F4, ROM1, ZEB1, NPHP1, RGL4, RECQL4, OCA2, FBLN5, TIMP3, USH2A, BEST1, TEAD1, KCNJ13, TYR, OPA1, CACNA1A, GNAT2, VSX2, RP1, FTL, CDH15, TOPORS, COL4A3, NAT8, MIPEP, CERKL, FYCO1, CRB1, ALDH3A2, ZNF513, BCOR, TRPM1, COL11A1, AHI1, FANCA, WHR1, DMD, RDH12, TTC8, SDCCAG8, GCNT2, EYA1, ATXN7, WDPCP, MERTK, DHDDS, EYS, TLR4, RB1, GFER, CHM, VSX1, SNRNP200, CFH, SLC19A2, RAB3GAP2, BBS12, PEX1, DCDC1, ABCC6, ATXN1, PEX2, MIP, RHO, CEP290, SEMA4A, RBP3, HTRA1, RAB3GAP1, PROM1, CTDP1, CNGB3, KIF21A, USH1C, PDE6H, WFS1, MMP1, RDH5, FRMD7, CDHR1, GJA8, CRYBA1, ABCA3, XYLT2, TREX1, APOE, ENPP1, IMPG1, TCF4, CYP1B1, TAT, COL9A1, INPP5E, MAGI1, OPA3, COL2A1, TCF7L2, SLC45A1, FGFR1, POMT1, PITPNM3, GUCA1B, KLHL41, PLA2G6, ARMS2, NR4A3, MYOC, ABCB6, KRT3, RGR, WT1, SLC26A1, CRYBA4, BMP4, GJB2, MTTP, MMP9, ZNF644, KRT6A, FAM161A, GNAT1, RBBP8, CDH23, KRT12, MYO7A, SAG, FSCN2, SIX3, GRK1, GLI2, MKS1, BFSP1, PON3, ALOX12B, NPHP3, CX3CR1, CYP4V2, CRYBB3, GPR143, ALMS1, CNGA3, SPATA7, PJVK, CNGB1, NHS, ERCC6, GKN1, RP1L1, PRPH2, LRP2, RPGRIP1, ZFYVE26, C2, HYCC1, COL7A1, CRYGC, CTNS, CNGA1, VEGFA, COL8A2, LRP6, STRA6, NUB1, HSF4, PCDH15, PAX2, TMEM67, BBS9, RAX, PLA2G5, PON1, PMPCA, GSN, BBS2, MKKS, CC2D2A, PDE6A, EPHA2, MCOLN1, JAG1, PIKFYVE, FGFR3, SOD2, PITX3, AIPL1, GDF3, BAP1, PDE6C, TRIM32, SIX6, CRYBB2, SLC4A11, CSN3, MAK, WHRN, CACNA1F, CRYAA, SALL4, ADAMTS18, BBS10, CFHR1
Column: pone.0140684.s004.xlsx-Sheet3-Gene_system
Caption: Some of the Raw data can be downloaded at the website http://pan.baidu.com/share/link?shareid=1352816587&uk=2132102424.(XLSX)  Click here for additional data file

Genes (302): BCL10, MYOC, LRP2, PDE6A, COL11A1, RBBP8, CASR, DHDDS, TGFBI, TACSTD2, CRYBB3, CRYGC, RPGR, CSN3, FBLN5, JAG1, C2, FGFR3, BEST1, INPP5E, TAT, LOXHD1, VSX1, ARID1A, ROM1, FLVCR1, COL7A1, MMP1, RPGRIP1, OPN1SW, CEP290, MTTP, PITPNM3, PJVK, PEX1, OPA1, CFH, CC2D2A, OCA2, VSX2, IMPG2, ADAM9, RDH12, ATXN7, MMP9, HTRA1, RPE65, WT1, PDE6H, MIPEP, FTL, TFAP2A, RBP3, MAGI1, MAK, STRA6, POU3F4, ARMS2, SOD2, RAX, GSN, DMD, PRKRA, RAB3GAP2, CDH23, WDR36, CFHR1, TIMP3, ABCB6, SPATA7, CST3, CDKN2A, VLDLR, ZNF644, MBTPS2, SAG, CRYBA1, KRT6B, SLC19A2, ZEB1, CRB1, COL9A1, NF2, BBS10, PCDH15, GPR143, NAT8, TEAD1, GNAT2, IQCB1, MYO7A, EPHA2, GNAT1, KRT3, KLHL41, NR4A3, CFB, SLC26A1, ABCC6, MFRP, PITX3, BBS9, NYX, CRYBA4, SIL1, MERTK, BAP1, RDH5, IMPG1, FAM161A, PLA2G6, APOE, CNGB3, SEMA4A, BRCA2, RGL4, CACNA2D4, GRK1, SLC45A1, CHM, TMEM67, GCNT2, PHYH, VEGFA, KRT6A, CTNS, COL8A2, NPHP4, KRT17, RGR, TRPM1, OAT, RGS9, TSPAN12, ACE, PIKFYVE, AIPL1, PAX2, TMEM216, FRMD7, PLEKHA1, CDH15, GFER, BBS1, HSF4, ALMS1, MKKS, CRYAA, TTC8, PRPH2, PMPCA, HPS3, PGBD3, ALDH3A2, KRT16, CX3CR1, USH2A, ATXN1, FGFR2, CNGA1, APOA1, TGM1, EYS, OPTN, ENPP1, GUCA1B, MITF, PDE6B, PROM1, ZNF513, CDHR1, COL2A1, FSCN2, KCNV2, RD3, HARS1, POMT1, EYA1, PCARE, ZFYVE26, KCNJ13, SLC33A1, GPR179, PLA2G5, MCOLN1, FOXL2, XYLT2, ALPK3, HYCC1, PRCD, RIMS1, ELOVL4, TYR, TDRD7, GRM6, CNGB1, NPHP1, LRP6, FANCA, KRT12, VCAN, HPS1, SLC4A11, CRYBB2, BMP4, CDH3, CERKL, NUB1, SNRNP200, WDPCP, COL4A3, SMOC1, CTDP1, RECQL4, SALL4, CFHR4, CACNA1F, CNGA3, PRPF8, PDZD7, ALOX12B, HSPA5, BBS2, GLI2, TRIM32, LCA5, BBS12, NINL, RAB3GAP1, GUCY2D, SLC24A1, USH1C, GDF3, FBN1, ADAMTS18, CACNA1A, KIF21A, TCF7L2, RGS9BP, TCF4, TUBGCP6, RHO, PDE6C, CFAP418, MIP, TREX1, WHRN, FYCO1, BBS4, DCDC1, PON1, BFSP1, BCOR, CLN3, RP1L1, WFS1, ABCA3, MC1R, CRYGD, NPHP3, SIX3, CYP1B1, TLR4, SIX6, AHI1, GJA8, ALOXE3, GJA3, GGCX, CFHR3, XYLT1, MAN2B1, HMCN1, CLRN1, CYP4V2, OPA3, GJB2, TOPORS, PEX2, BFSP2, INVS, RP1, MKS1, WHR1, PON3, GKN1, NR2E3, SDCCAG8, VPS13B, FSCN1, OPN1LW, RB1, NHS, IMPDH1, LRP5, WDR19, RPGRIP1L, PANK2, FGFR1, ERCC6, RS1, ABCA4
Column: pone.0140684.s004.xlsx-Sheet3-Mutation_describtion
Caption: Some of the Raw data can be downloaded at the website http://pan.baidu.com/share/link?shareid=1352816587&uk=2132102424.(XLSX)  Click here for additional data file

Genes (6): ATXN1, ARID1A, BCOR, SEMA4A, CTDP1, CNGB1
Column: pone.0140684.s004.xlsx-Sheet3-Unnamed_36
Caption: Some of the Raw data can be downloaded at the website http://pan.baidu.com/share/link?shareid=1352816587&uk=2132102424.(XLSX)  Click here for additional data file

Genes (94): CST3, GGCX, CFHR3, CDH15, PIKFYVE, TGM1, PMPCA, GPR179, MITF, SPATA7, ELOVL4, RBP3, CABP4, TRPM1, LCAT, LRP5, COL8A2, HMCN1, PDE6A, COL9A1, TYR, NINL, CRB1, CEP290, NAT8, KIF21A, CYP4V2, UNC119, HPS3, RLBP1, VEGFA, GRM6, LRP2, DMD, ERCC6, ENPP1, TUBGCP6, SOX2, BBS9, ZFYVE26, TTC8, BBS2, VSX1, CDHR1, USH2A, STRA6, BBS7, SLC4A11, MFRP, BRCA2, KRT3, BBS4, NPHP4, PDE6B, CFH, GJB2, RP1L1, CNGB1, ATXN1, CACNA1A, KRT16, HYCC1, RBP4, RAB3GAP1, PRPF6, RPGRIP1, RBBP8, RPGRIP1L, OFD1, ROM1, MYO7A, RAB3GAP2, ALPK3, FYCO1, KRT6A, PCARE, OPN1SW, CDKN2A, BEST1, CA4, ZNF644, ADAM9, CDH23, MMP9, OPN1LW, TGFBI, PRPF8, MAGI1, KCNV2, NPHP1, WT1, CNGA3, FSCN1, TUBB3
Column: pone.0140684.s004.xlsx-Sheet4-Gene_symbol
Caption: Some of the Raw data can be downloaded at the website http://pan.baidu.com/share/link?shareid=1352816587&uk=2132102424.(XLSX)  Click here for additional data file

Genes (93): LCAT, TRPM1, RPGRIP1, TYR, SOX2, BRCA2, HPS3, LRP5, FYCO1, KRT6A, CDHR1, MFRP, KIF21A, MITF, PCARE, MAGI1, PDE6B, CACNA1A, CST3, RLBP1, PIKFYVE, BBS7, NAT8, WT1, LRP2, MMP9, OPN1LW, RBBP8, NINL, TGM1, TUBGCP6, BBS9, ROM1, CDKN2A, GJB2, CYP4V2, CDH23, RBP3, CA4, RP1L1, COL8A2, PRPF6, CDH15, HMCN1, ADAM9, ZNF644, VSX1, KCNV2, OPN1SW, PDE6A, ZFYVE26, DMD, RPGRIP1L, ALPK3, USH2A, TUBB3, VEGFA, TTC8, STRA6, ELOVL4, HYCC1, UNC119, ERCC6, BBS2, RBP4, CRB1, PMPCA, KRT16, SPATA7, CFH, GRM6, BEST1, PRPF8, TGFBI, NPHP4, KRT3, BBS4, GPR179, CABP4, ENPP1, CNGA3, RAB3GAP1, FSCN1, GGCX, RAB3GAP2, SLC4A11, MYO7A, COL9A1, NPHP1, OFD1, CEP290, ATXN1, CNGB1
Column: pone.0140684.s004.xlsx-Sheet4-Mutation_describtion
Caption: Some of the Raw data can be downloaded at the website http://pan.baidu.com/share/link?shareid=1352816587&uk=2132102424.(XLSX)  Click here for additional data file

Genes (29): COL9A1, VSX1, TRPM1, GGCX, NPHP1, BBS9, BBS4, WT1, CNGA3, CDH23, SPATA7, CRB1, BBS7, MYO7A, ATXN1, RPGRIP1L, BEST1, TTC8, RBBP8, PDE6B, CDHR1, VEGFA, USH2A, STRA6, KIF21A, MAGI1, RAB3GAP1, SLC4A11, UNC119
Column: pone.0140684.s004.xlsx-Sheet4-Unnamed_50
Caption: Some of the Raw data can be downloaded at the website http://pan.baidu.com/share/link?shareid=1352816587&uk=2132102424.(XLSX)  Click here for additional data file

Genes (13): CDH23, VEGFA, MAGI1, RBBP8, PDE6B, WT1, SLC4A11, CRB1, KIF21A, BBS9, TRPM1, STRA6, TTC8
Column: pone.0140684.s004.xlsx-Sheet4-Unnamed_55
Caption: Some of the Raw data can be downloaded at the website http://pan.baidu.com/share/link?shareid=1352816587&uk=2132102424.(XLSX)  Click here for additional data file

Genes (6): VEGFA, CDH23, WT1, BBS9, STRA6, KIF21A
Column: pone.0140684.s004.xlsx-Sheet4-Unnamed_60
Caption: Some of the Raw data can be downloaded at the website http://pan.baidu.com/share/link?shareid=1352816587&uk=2132102424.(XLSX)  Click here for additional data file

Genes (298): LRP2, MBTPS2, SDCCAG8, CDH23, COL8A1, ROM1, KRT17, ELP4, FGFR2, MKS1, FANCA, BAP1, HYCC1, OPN1LW, FBLN5, OCRL, CLRN1, MIPEP, FYCO1, FOXC1, OPA1, FAM161A, TOPORS, COL4A3, AIPL1, CNGA1, MC1R, FSCN1, MMP1, MAK, SLC19A2, CC2D2A, ADAMTS18, CRYBB2, ABCC6, GLI2, RP1L1, CACNA1F, CRYBB3, CRYAA, BBS12, SLC24A1, MKKS, C2, TDRD7, SEMA4A, CST3, GLA, CA11, OTX2, EYS, NR2E3, PEX2, GDF3, PITX3, GGCX, FGFR1, EYA1, TSPAN12, MAN2B1, ABCB6, GSN, SIX6, PDE6C, DMD, CDH3, LRP6, TIMP3, VSX2, HMCN1, MMP9, SOD2, COL8A2, RDH12, GJA8, LOXHD1, PITPNM3, WDR19, HPS1, MFRP, TMEM67, IMPG1, FLVCR1, MERTK, RECQL4, OPA3, OAT, IQCB1, WHR1, VEGFA, CX3CR1, RPGR, GKN1, KIF21A, TREX1, CDH15, ELOVL4, CDHR1, PMPCA, CACNA1A, SPATA7, SLC45A1, XYLT2, SALL4, TMEM216, PON1, AHI1, GJA3, FBN1, COL7A1, RDH5, CHM, VSX1, RAX, WHRN, RBP3, FRMD7, ALPK3, CRYBA1, RAB7A, ZFYVE26, GUCA1B, MCOLN1, RP1, ACE, ABCA3, BMP4, GDF6, RGL4, TUBGCP6, APOE, BFSP1, CTNS, POMT1, OCA2, CRB1, HPS3, CFB, PANK2, CNGB3, PRPH2, TRPM1, PIKFYVE, POU3F4, SIL1, ATXN7, TRIM32, GCNT2, RPE65, CFHR4, NYX, WFS1, GPR179, NINL, COL11A1, MYOC, BFSP2, WT1, VCAN, RPGRIP1L, TEAD1, TGM1, PRKRA, LRP5, CSN3, CERKL, ABCA4, CYP4V2, CNGA3, PLA2G5, GRM6, BBS2, PLEKHA1, EPHA2, BCL10, RGR, GJB2, DCDC1, KRT16, SAG, TP63, BBS4, OFD1, TGFBI, NUB1, CA4, UNC119, CFHR1, KRT12, BBS1, SIX3, ARMS2, MYO7A, BEST1, IMPG2, BBS10, PHYH, OPN1SW, GNAT2, LCA5, PJVK, RBBP8, ALDH3A2, GRK1, DHDDS, GNAT1, USH1C, FGFR3, GUCY2D, MTTP, SMOC1, JAG1, RIMS1, ALMS1, NPHP4, ARID1A, CRX, RGS9BP, PRSS56, CYP1B1, CEP290, SNRNP200, ERCC6, RLBP1, PEX1, KRT6B, FTL, GFER, TLR4, PRPF6, ADAM9, SLC26A1, MAGI1, CLN3, NHS, MIP, OPTN, PDZD7, SLC33A1, RPGRIP1, PAX2, PROM1, HARS1, TCF7L2, FSCN2, PON3, KRT3, TCF4, BCOR, XYLT1, NPHP3, SLC4A11, CNGB1, PDE6B, PLA2G6, KCNJ13, BRCA2, CACNA2D4, CTDP1, RAB3GAP1, ALOXE3, TACSTD2, NR4A3, PDE6H, ENPP1, KCNV2, NAT8, TYRP1, APOA1, PCARE, RAB3GAP2, USH2A, CFH, RS1, PDE6A, CRYBA4, INVS, IMPDH1, CASK, KRT6A, WDR36, PCDH15, COL2A1, INPP5E, PRPF8, ZNF644, COL9A1, KLHL41, ATXN1, CASR, HMX1, STRA6, RAX2, VPS13B, CRYGD, NPHP1, BBS9, TFAP2A
Column: pone.0140684.s004.xlsx-Sheet5-Gene_symbol; pone.0140684.s004.xlsx-Sheet5-Mutation_describtion
Caption: Some of the Raw data can be downloaded at the website http://pan.baidu.com/share/link?shareid=1352816587&uk=2132102424.(XLSX)  Click here for additional data file

Genes (126): SOD2, WHRN, PRKRA, PHYH, PAX2, LCA5, SLC33A1, BCOR, TCF7L2, TRPM1, COL9A1, RGR, OPA1, KIF21A, INVS, CERKL, CFHR4, RPGR, VEGFA, OAT, CNGB1, PITPNM3, FANCA, NR2E3, MAN2B1, TOPORS, POMT1, SIL1, NUB1, CLN3, RDH5, TMEM216, CNGA3, EYS, TLR4, FGFR2, GNAT1, USH1C, SPATA7, SEMA4A, CNGA1, OCRL, DHDDS, WHR1, MKS1, BBS4, DMD, BEST1, FAM161A, TCF4, MMP1, MAK, CRB1, ALOXE3, SLC26A1, ATXN7, CDHR1, PEX2, FGFR3, ALDH3A2, BFSP1, PEX1, CLRN1, BBS9, CTNS, CDH23, NPHP1, MYO7A, HPS1, MKKS, FGFR1, GSN, EYA1, CASK, ACE, PLA2G6, COL11A1, PROM1, MAGI1, PLEKHA1, SMOC1, NR4A3, PCDH15, WT1, TFAP2A, AHI1, VCAN, CFH, TREX1, IMPDH1, CTDP1, COL2A1, KCNJ13, BBS12, NHS, TRIM32, HARS1, TMEM67, FSCN2, VPS13B, STRA6, OPTN, ARID1A, UNC119, CASR, CACNA1A, RIMS1, RAB3GAP1, BMP4, LOXHD1, C2, COL8A1, RBBP8, CACNA1F, ATXN1, TP63, PDE6B, IMPG1, OTX2, RPGRIP1L, USH2A, WFS1, AIPL1, IQCB1, SLC4A11, GGCX
Column: pone.0140684.s004.xlsx-Sheet5-Unnamed_50
Caption: Some of the Raw data can be downloaded at the website http://pan.baidu.com/share/link?shareid=1352816587&uk=2132102424.(XLSX)  Click here for additional data file

Paper: PMC4619688 (part 1 of 2)
